Source: Rummagene, which extracts columns of genes from supplementary tables. Genes are given as human symbols even where the study used another organism, and not in the table's order.

Genes (40): IL9, PDE6H, SCO2, BAG3, FLNA, PDE6C, AMBP, PTPN6, PPIB, NDUFB8, RAB5A, LEP, LYN, CASR, COQ8A, PPARGC1A, MTHFR, GNAT2, RYR3, CD27, HSPB8, RPSA, HTR3B, CNGB3, JAK2, CD300LD, CYCS, PF4, GP9, MT-ND4L, TRPV5, SURF1, HLA-G, MOG, FLT3, ABCC9, TBX21, ACTC1, SQSTM1, ARV1
Column: DataSheet1.pdf-182-CYP2C9

Genes (40): ACAD11, AARS2, RNPC3, CXCL11, FLNB, ZNF629, SUSD1, SLPI, EMD, APOL3, CRYAB, ZNF44, CD40, CP, STX16, CYP1A1, SLC13A5, ANGPT2, PTPRC, C9orf72, GSR, ODC1, ZNF569, ZNF436, RHOBTB1, ZNF763, COQ9, KCNA1, CDH1, CIDEC, TGM1, PDSS1, P4HB, SLC12A1, ZNF501, CHI3L1, ACAD10, PSMB9, SPAST, PLG
Column: DataSheet1.pdf-183-RPS27A

Genes (40): PIGW, CD2, SRM, CTSG, DHX9, RSAD2, MICB, MYOZ1, PIEZO1, STOM, ALG3, DECR1, CD47, IFNA21, IFNA6, IFNA14, SELL, COQ6, KIR3DL1, TSLP, SPG7, ATP2B4, AIF1, TMPRSS11D, COQ8B, IL17F, CFAP53, IFNA10, TLR6, IFNA13, EPO, OAS3, MYO9A, COX10, PUS1, G6PC1, PTH, COQ4, DMTN, IFNA8
Column: DataSheet1.pdf-184-KARS1

Genes (40): NEU1, ANK3, HABP2, NDUFS8, TYRO3, GLUD1, UQCRC2, COL5A2, CX3CR1, SCN10A, SLC19A3, GSTM1, GGT1, HTR1A, IFNA7, TANGO2, FCGR1A, IFNA16, TREM1, ADAMTS13, ESCO2, AXL, CYBB, NDUFS7, ATP2A3, TBK1, HSPA5, HMOX1, ATP2A2, PCSK6, BCR, GALNT3, FCER2, IRS4, ISG15, TNFRSF25, ANXA5, CD55, COL3A1, PTK2B
Column: DataSheet1.pdf-185-IFNA17

Genes (40): MXRA8, CCL22, CCDC177, VEGFA, PET117, DDX3X, TXNL1, HSPA14, ERF, ANPEP, PDP1, ADIPOQ, FXR1, FOS, ESCO1, KITLG, ADRB1, PURA, CCAR1, BICRAL, RASGRP4, SPNS1, GDAP1, BCS1L, SLC40A1, SLN, HIGD1C, SNCA, TOR1A, JSRP1, EEF1G, HAVCR2, LMNB2, PDE6B, FOXO3, ASZ1, CXCL12, SLC6A3, MARVELD3, PRKAG2
Column: DataSheet1.pdf-186-RCN2

Genes (40): TPM1, RAB24, PDCD10, SYNPO2, SLC17A6, MGAM, NDUFA9, LRRC63, COX20, ABRA, SCN1A, CCL7, VAMP7, DARS2, CD163, LTB, TOMM20, UBB, COX18, RAB26, HSPE1, FBXL4, CYP3A7, CD274, CNTF, STX17, LIF, TMEM70, CLPB, ATXN10, CCL17, COX15, IARS2, FCHO2, GNPTAB, TNNT1, RBFOX2, YARS2, LIMS3, EEA1
Column: DataSheet1.pdf-187-TIMP1

Genes (39): PTHLH, MBNL1, PIK3CA, CBY1, RPL36A-HNRNPH2, FBN2, MBNL3, LMOD3, COL2A1, HRAS, LPL, INSRR, VAV1, ASTN2, COL5A1, MBNL2, KPNA1, APOB, XK, DDX1, KPNA2, NAV1, GC, LOC112694756, DTNBP1, CYP24A1, SPAG1, EEFSEC, TNFRSF11B, FKBP14, NT5C1A, XPO1, CALML4, KPNB1, PFKL, LGMN, CYP27B1, ACTN2, NALCN
Column: DataSheet1.pdf-188-CELF1

Genes (40): ADGRG6, CD44, CD69, HNRNPA2B1, COL6A2, TYK2, COL6A1, TYMS, LIPE, CSNK2A1, ASAH1, FN1, CXCR4, GSTP1, GLIS1, AQP1, MX1, PDGFRB, DLG4, LDLRAD3, BCL2, JPH3, ASCC1, PPP2R2B, HNRNPH1, ALPL, LRRK2, STAT6, TOR1AIP1, ADAM17, PKD1, GLB1, SPRY3, NFE2L2, SERPINA3, TIA1, RELN, SETBP1, ABCC1, ABCA1
Column: DataSheet1.pdf-189-MTFR1

Genes (22): KCNB1, BSG, MMP12, SLC9A3, SPP1, EPOR, MMP8, GPX4, TPT1, TJP1, GJB2, FGF23, SCP2, P2RX7, CD59, IRF1, TXN, ENPEP, MBP, GCH1, KL, CD38
Column: DataSheet1.pdf-190-ENG

Genes (35): IL6, TTN, STIM1, AMPD1, IL1A, TP53, IL1B, MAOA, TGFB1, NR3C1, DMD, KIT, IL10, HFE, KRAS, ALB, POMC, CXCL8, SLC6A4, INS, SERPINA6, BRAF, HLA-DRB1, RNASEL, BRCA2, PTPN22, CTLA4, PIK3CA, IFNG, CRH, IL4, IL2, IGF1, TNF, CRP
Column: DataSheet1.pdf-236-upplementary_Table_S4_Genes_associated_with_fatigue_that_are_extracted_from_GeneCards

Genes (40): RET, TAFAZZIN, SOD1, TET2, TUG1, MYD88, NRAS, CDKN2A, SCN5A, CBS, PRL, BRCA1, IL17A, ATM, CD4, CCND1, B2M, HTR1A, MEN1, PYGM, COMT, DNMT3A, BMP6, HRAS, GH1, DMGDH, EIF2AK2, HBB, IL1RN, TRPM3, TERT, G6PD, BDNF, HLA-B, CTNNB1, FLT3, FGFR1, PTPN11, NLRP3, SDHB
Column: DataSheet1.pdf-237-JAK2

Genes (40): PFKM, HBA1, EPO, ORAI1, SLC12A3, GATA2, IDH2, RYR1, SLC6A2, ALK, POLG, PDCD1, IFNA1, NPM1, ACE, CALR, SLC4A1, MYH7, CD8A, GBA1, CDK4, AMPD3, TNNI3, SCN4A, EGFR, MET, BCR, STAT3, CAPN3, TNNT2, RUNX1, ESR1, NF1, SH2B3, LMNA, FGFR2, GNAS, TLR4, GPT, IDH1
Column: DataSheet1.pdf-238-IGF2

Genes (40): HBA2, SUN2, IGFBP1, SETBP1, SMAD4, ERBB2, MYH6, PALB2, AGRN, ITGAM, PRKAR1A, FBN1, MPL, SRSF2, CSF3R, BCL2, CFI, RTEL1, TPH2, LRRK2, PRTN3, TTR, ABL1, PGK1, IRF4, STAT1, TF, UGT1A1, VIP, MYC, TFR2, IFNA2, FAS, LRRC56, MT-CO3, MT-ND1, RAPSN, AURKA, NKX2-1, PDGFRB
Column: DataSheet1.pdf-239-HTR2A

Genes (40): TRAPPC11, MT-CYB, PDGFRA, TH, SPP1, CHEK2, RARA, PNKD, FCGR3B, CSF3, CD40LG, FLNC, NKX2-5, DBH, CAV3, MTHFR, MB, CD79A, ABCC9, SYT2, CHAT, SF3B1, ELANE, ATXN2, FGFR3, HLA-DQB1, CDC73, ACTC1, MAP2K1, PSAP, IL1R1, ASXL1, ATRX, CHRNE, AKT1, SLC16A1, AIRE, MAOB, DES, LEP
Column: DataSheet1.pdf-240-TGFBR2

Genes (40): IFNB1, RAF1, APOE, MTOR, FIP1L1, ANKRD1, ALAS2, CREBBP, ACE2, SPTA1, LAMA2, NOS2, BCOR, CR2, SDHA, EPOR, MAPT, ADCYAP1, TRHR, SRC, ICAM1, CSRP3, JAK1, IFNGR1, ETV6, STAT5B, CFH, MLH1, ACTA1, MYBPC3, LDB3, TCF3, HAMP, KMT2A, SOCS1, VEGFA, EZH2, PTGS2, CLCN1, MYL2
Column: DataSheet1.pdf-241-FUS

Genes (40): HSP90AA1, CPT2, SELL, TPM1, U2AF1, HJV, ISCU, DRD2, TNPO3, DNAH8, HLA-DPB1, INSL6, MSH2, CASQ1, C4A, ACTN2, MECP2, IL13, BARD1, IRF5, WT1, PPARG, PTEN, TLR7, TCAP, SLC6A3, LTA, SLC17A5, FANCD2, BCL6, HBG2, CDKN2C, CDH23, NR4A2, HTR3A, ABCD1, GATA1, BAG3, AIP, SCN11A
Column: DataSheet1.pdf-242-IL6R

Genes (40): SERPINA1, FKTN, CBFB, PML, FCGR2B, EPCAM, MBL2, ADRB2, FOXP3, CASR, STAT4, TARDBP, CS, FKRP, MAPK1, SLC5A7, PMS2, BAP1, VAMP1, TNFAIP3, SLC40A1, FLNA, SGK1, POU1F1, LAMP2, KCNJ5, PRRT2, MC2R, PIK3CG, PSEN1, HSPD1, NFKB1, IL12RB1, REN, RECQL4, CACNA1S, FBXW7, MYO9A, F2, TNXB
Column: DataSheet1.pdf-243-CXCL10

Genes (40): TNIP1, STK11, HCRT, CP, TBX5, DSP, IL5, DOK7, PROP1, MEFV, FHIT, TYMS, NLRC4, GFAP, POLG2, IL7R, CLCNKB, MT-ATP6, SLCO1C1, IL36RN, COL1A2, CD46, ETS1, CDKN1B, CSF2, HSPA4, MYPN, SLC25A1, BMP2, BLK, MT-CO1, MPO, EPAS1, VHL, NCOR2, DNAJB6, CALCA, PSEN2, INSR, SELE
Column: DataSheet1.pdf-244-SLC11A1

Genes (39): TBX20, FCGR2A, IL1RAPL2, TBP, MSH6, GCK, USP8, C11orf65, RXRA, SF3B2, LHX4, DNASE1L1, CD69, APOH, VPS13C, IGFBP3, P4HA2, COL1A1, ERF, CDKN1A, GFPT1, CRBN, TET3, FASLG, LIG4, DRD3, DNASE1, TOP2A, TGFB2, PGM1, MST1R, CKM, KMT2D, SPTB, C4B, CCL5, TMEM126B, NPPB, TNFSF13B
Column: DataSheet1.pdf-245-GCH1

Genes (40): HDAC4, HLA-DQA1, APC, ARMC5, TRH, TNFRSF1A, SLC2A1, RRM2B, NUP214, SGCD, ACADM, GATA4, CEBPA, SLC18A3, TCF4, NSD1, HNF4A, CLCN2, ENG, MUC5B, DDX41, TFRC, ATXN3, VCL, MAPK3, GATA6, AP2S1, CDH1, IL6ST, CAT, MT-ATP8, BMPR2, ACAD9, IL15, CASP3, SNCA, HIF1A, IRAK1, NOS1, IKBKG
Column: DataSheet1.pdf-246-LDHA

Genes (40): LHX3, RETN, PRKN, UBE2L3, ADAMTS13, YAP1, CACNA1A, EME1, SFTPA2, COL2A1, SCNN1G, PPOX, TGFBR1, COLQ, LBR, BTNL2, GYPC, RB1, KMT2C, POLD3, NFE2L2, KCNE1, CHRNA1, PLCG2, IL18, PTH, PARN, MT-ND5, ERCC4, P2RX7, CIITA, MICU1, CASP8, BCORL1, MUS81, HSPB1, BRIP1, POLD1, ZBTB16, HLA-DPA1
Column: DataSheet1.pdf-247-LTF

Genes (40): TRNT1, PHKA2, IL10RB, CUBN, VDR, SOD2, IL12A, HMGB1, SCNN1B, ADA2, TNFSF4, ERCC2, EPB41, OPTN, NPPA, DSPP, JAZF1, F3, TLR3, DTNA, NOTCH2NLC, PIGA, IL3, RBM20, NEFL, MUTYH, KDM5C, CHRND, MT-ND4, SST, FGF2, HCN4, CCL2, COL6A2, SCNN1A, CDKN2B, DSG2, DYSF, PIK3C2A, H3C1
Column: DataSheet1.pdf-248-NBN

Genes (39): PXK, PKLR, RAD51C, TPO, NPY, TSC1, IL2RB, ADA, TMPO, AP1S3, PIK3R2, CACNB4, FGF23, BANK1, MLLT10, TREX1, NEXN, MMEL1, ABCB1, TMPRSS6, SMARCA4, WWOX, ARID4A, POMGNT1, GNAI2, SAMHD1, HP, KCNJ1, HTR3B, DIS3, GLA, SLC11A2, HNF1A, ABCC8, IRF1, KCNJ18, KDR, GAA, TEK
Column: DataSheet1.pdf-249-MYCN

Genes (40): IFNAR2, MECOM, DPP4, GSR, NDUFS4, IL7, DNAJC13, RPS20, PON1, GABRD, GMPPB, SMAD3, RAD51, PHKA1, MST1, KCNE3, ATRIP, OPA1, VCP, SLC22A4, AMN, FANCA, STN1, PHKG2, CRHR1, SDHC, DNAJC21, RPL5, CRYAB, MAPK14, SVIL, FANCG, TNNC1, PDSS1, SGCB, SELENON, SNAP25, TG, BIRC3, GABRA1
Column: DataSheet1.pdf-250-XIAP

Genes (40): TLL1, CKB, MGA, COL5A1, FAT1, IRF2BP2, APOB, EMD, SLC16A4, FAM135A, H1-4, KIAA0319L, TRAF5, CD36, KIF1B, PTPRC, FXN, IDO1, ANXA11, RHOA, P2RY8, H2AC17, XPO1, H2AC16, NABP1, TAB2, TBL1XR1, SQSTM1, DISC1, CYLD, TWNK, PPARGC1A, PICALM, GNB2, VWF, NUMA1, PRDM16, GGT1, LATS1, EIF1AX
Column: DataSheet1.pdf-251-THPO

Genes (40): IFIH1, C3, MMP9, TPI1, BTK, ERCC6L2, GDF15, PRF1, CD28, ACTA2, MAPK8, CEP290, HBG1, PIK3R1, NPHP1, SERPINE1, CKMT2, PHKB, CD274, PRKACA, BMPR1A, NEFH, CHGA, CBL, BSND, GPI, HACE1, CD34, PLEC, USP48, KDM1A, CYP3A4, SLC12A1, SDHD, CHD7, TXNRD2, SPAST, MFSD11, HTR2C, LPL
Column: DataSheet1.pdf-252-HLA-A

Genes (40): CACNA1H, IFI27, AGK, OPRM1, PTPN3, HESX1, TNFRSF17, IL1R2, NOTCH3, SLC2A4, CD79B, MUC1, RPS15, CD19, ERCC5, HTR2B, POMT1, RABL3, PAX8, TNFRSF10A, MT-ND2, FKBP5, CILK1, CKMT1B, IL2RA, TFEB, CYP11B2, MLIP, MLLT3, DAG1, SLC2A2, TPM2, OXTR, JUN, PALLD, PARP1, HDAC9, CASK, ANK1, IKZF1
Column: DataSheet1.pdf-253-SEC23B

Genes (40): SYP, BCL2L1, CXCL12, LPP, SLC25A4, GPR35, KCNJ11, COQ2, STAR, IQCB1, C17orf107, SMAD2, PLOD1, RBBP8, CHKA, MCL1, NEK1, CREB1, FGF21, SCO2, NPHP4, GJA5, MLF1, HTR1E, SPIB, TNFSF15, MPZ, PDGFB, HTT, TGM6, ERVW-1, TLR2, ANXA5, MT-ND6, KRT18, IGH, HTR5A, IL16, IRF8, HTR7
Column: DataSheet1.pdf-254-TKT

Genes (39): SBDS, CITED2, FANCE, STEAP3, CD244, HGF, SNTA1, PAGE2B, SPI1, CFTR, BAX, ADRB1, MT-CO2, FANCI, MTM1, HTR4, AGER, CD86, UBA1, EIF2AK4, TBK1, CYCS, PDX1, VCAM1, MYH14, HTR6, TPMT, TOP1, TPM3, CCR5, HOXB13, TYMP, TLR1, KLRK1, SFTPC, CCL3, CD38, CYP2D6, FANCC
Column: DataSheet1.pdf-255-EFHC1

Genes (40): SLC18A2, TRPA1, RPN1, ENPP1, RFC1, KLHL3, HBD, SSUH2, SOX2, DEK, RPLP0, RPS26, BGLAP, POT1, INVS, NOTCH2NLA, CHIC2, SH3GL1, NEK8, GRM5, MUSK, KLK2, PKP2, CD40, ALPL, NSD3, TNK2, CSF1R, MT-ND3, IL17F, UGT1A7, SSTR5, ATXN8, CYP19A1, ITGA7, SCARB2, RIGI, COL4A5, AGT, PVALB
Column: DataSheet1.pdf-256-F5

Genes (40): EGF, KRT8, CXCR4, CSF1, BCL10, SEMA4D, KCNQ1, EGR1, GCM2, IL12B, FANCM, PHOX2B, LMNB1, SLC26A4, DNM1L, LMO1, FGF10, SLX4, EDNRA, FN1, GABRA3, FAAH, UGT1A6, PLN, TENM4, POLGARF, SLC34A1, LIN28B, ABCC2, POU2AF1, PIEZO1, HAVCR2, SGCA, IL23A, CCR1, PRKCD, FLCN, PSTPIP1, PTGS1, FTL
Column: DataSheet1.pdf-257-IKZF3

Genes (40): CYP21A2, ACTN3, HNRNPA1, ATP7A, AGTR1, MDM2, CEP164, TSHR, ADCY10, NEB, SI, PLAT, COL13A1, EPB42, IL37, DNMT1, PAX4, CD80, DRD4, NEUROD1, PADI4, CPT1A, ERBB3, MAGED2, IGF1R, HMOX1, CASP1, STAT6, MINK1, RPS6KB1, NFKBIA, THBD, ASS1, KCNJ2, HNF1B, TSHB, SH2D1A, MIPEP, ABCA3, OAS1
Column: DataSheet1.pdf-258-CHCHD10

Genes (40): CXCR3, MATR3, MMP2, MUC2, ATP7B, FCGR3A, FBN2, FIG4, HADHA, COMP, GHRL, SCN1B, UGT1A10, TBX19, UGT1A4, UNC13A, SFTPA1, KCNN4, GAPDH, NOD2, SLC33A1, MVK, DRD1, CHRNG, TSC2, SOS1, NFKBIL1, ROS1, KITLG, ACHE, CCK, UGT1A8, ARSA, STXBP5L, TRAF3, ITGB1, COL5A2, TREM2, STAT5A, PON3
Column: DataSheet1.pdf-259-ATP13A2

Genes (26): PITX2, ITGA4, VAPB, IL11, NTRK2, TAPBPL, ITPR3, TMEM43, TJP2, HMGCR, AFP, AGL, SLCO1B1, MME, CASP9, PIK3CB, SELP, SHBG, DIPK1A, AKT2, IRS1, HMGCL, MAP2K2, CHKB, C1R, PIK3CD
Column: DataSheet1.pdf-260-CHRM1

Genes (32): GUCA1A, TULP1, SPATA7, AIPL1, GUCY2D, RPGR, CACNA1F, ALMS1, CTNS, PDE6C, ABCA4, IQCB1, CEP290, CABP4, OPN1MW, KRT3, CNGB3, GJB2, TYR, LCA5, ATF6, RPGRIP1, SREBF1, OPN1LW, LRAT, GNAT2, RPE65, CRX, RDH12, CNGA3, MBTPS2, NR2E3
Column: DataSheet1.pdf-404-upplementary_Table_S5_Genes_associated_with_photophobia_that_are_extracted_from_GeneCards

Genes (40): RHO, GPR143, BEST1, OCA2, BBS1, CNGA1, PDE6A, KCNJ13, AP1B1, CRB1, PROM1, MKS1, PAX6, TGFBI, EYS, LRMDA, PDE6H, RIMS2, SAG, RDH5, GJB6, CACNA2D4, KRT12, IMPG1, CERKL, IMPDH1, CNGB1, RGS9BP, RD3, PITPNM3, PDE6B, KCNV2, TNF, CDHR1, AHI1, USH2A, RAB28, NMNAT1, SLC24A5, RGS9
Column: DataSheet1.pdf-405-PRPH2

Genes (40): CLN3, GUCA1B, RBP3, WDR19, ARL3, MERTK, PIKFYVE, CACNA1A, IMPG2, IFT172, NPHP4, GNB3, RLBP1, NRL, CFAP410, CHST6, CFAP418, PCARE, BBS12, CEP78, FOXC2, UNC119, RGR, BBS9, BBS4, PRPF31, PRCD, BBS7, CNNM4, NLRP3, IFT140, SEMA4A, TACSTD2, BBS2, FAM161A, PRPF8, BBS10, TYRP1, RIMS1, RP1L1
Column: DataSheet1.pdf-406-POC1B

Genes (40): GRM6, AP3D1, PRPF6, GPHN, GNAT1, USH1C, TOPORS, CST6, VSX2, CC2D2A, MFSD8, ESR1, SDCCAG8, CA4, LYST, TTLL5, PDE6G, MYO7A, SLC24A1, RP2, RAX2, CDH23, MAK, ERCC2, GUCA1ANB-GUCA1A, DCN, KCNK18, DRAM2, CYP4V2, ZFYVE26, AGBL5, SLC38A8, USP45, SNRNP200, PRPF3, PCDH15, CHM, HLA-B, DHX38, IL10
Column: DataSheet1.pdf-407-CLRN1

Genes (40): HGSNAT, ITM2B, HPS5, NPHP1, NOD2, COL17A1, XPC, HPS6, TLR4, PCNA, SCAPER, ARL2BP, ADGRV1, ATP5ME, AP3B1, KIZ, IFT38, ROM1, HPS4, ZDHHC24, INPP5E, RP1, ARL6, HK1, PANK2, ERCC4, BLOC1S6, BBS5, RPGRIP1L, ATP1A2, COL18A1, VPS13B, HPS3, ALDH3A2, HPS1, TLCD3B, CRYGS, RLIG1, BLOC1S5, SCN1A
Column: DataSheet1.pdf-408-MYEF2

Genes (40): TMEM67, ADGRA3, DTNBP1, PHF3, IFT54, DDB2, MC1R, NOTCH3, ADAM9, OPA3, SAT1, DHDDS, XPA, IDH3A, NPHP3, GIGYF2, PCYT1A, KLHL7, TGFB1, PPT1, KRTCAP3, MT-CO1, BDNF, GDF6, TTC21B, SLC19A1, ERCC1, LRP1, MT-CYB, KRT14, KIAA1549, KIF11, SLC45A2, MT-ND1, OTX2, CEP164, FLVCR1, ERCC3, ITGA4, MEFV
Column: DataSheet1.pdf-409-CEP250

Genes (40): NYX, CP, TTC8, CDCA3, MT-CO2, SSBP1, FOXC1, CYGB, RCBTB1, ERAP1, TUBB4B, MKKS, EDNRA, ABHD12, INVS, TAT, ST14, OFD1, BRCA2, IFNGR1, LARGE1, MT-ND6, MT-ND4, ERCC5, MT-ATP6, CYP1B1, NDUFS2, MAOA, P3H2, ELOVL4, FAS, OPN1SW, ZNF454, PHYH, MAPT, CBS, SRD5A3, MT-ND2, COL8A2, GSN
Column: DataSheet1.pdf-410-CDH3

Genes (40): ZNF513, RP9, IL6, TRIM44, KLRC4, CFH, NDUFAF5, C4A, MFRP, PRICKLE3, IKZF1, RTN4IP1, BIVM-ERCC5, NOS3, AFG3L2, LTBP2, ALB, UBAC2, TNFRSF1A, MT-ND5, MT-ND4L, SLC4A11, FSCN2, PPOX, POLH, ELP4, IL23R, POLR1C, CCR1, TIMM8A, PSTPIP1, MT-ATP8, STAT4, VSX1, IFNG, MYOC, IL12A, MT-CO3, OPN4, DCT
Column: DataSheet1.pdf-411-MT-ND3

Genes (40): TP63, IL4, MMACHC, DKK1, PRPF4, CEP19, CRP, GRK1, TRPM1, ARR3, CAPN3, CD63, ERCC6, CLCN1, HLA-DRB1, HCN1, REEP6, GATM, GRK7, WDPCP, ERCC8, EFEMP1, CD4, UBIAD1, SLC1A3, CHRDL1, AIRE, WDR45, ADA2, HPD, LZTFL1, OVOL2, IFT74, AGT, IFT27, SCLT1, TFAP2A, IFT88, TAB2, ATXN7
Column: DataSheet1.pdf-412-WT1

Genes (40): ACO2, FRMD7, IFT122, COMT, PXDN, HLA-A, GUSB, KIF3B, ZNF408, KCNB1, CPAMD8, ALS2, KIAA0586, CHD7, CDS1, GTF2H5, PNPLA6, FLT1, RCVRN, GNGT1, BLOC1S3, NLRP1, CD8A, IDH3B, YME1L1, GUCY2F, MCOLN1, NXNL1, IL1B, FOXL1, MTHFR, MCAT, TUG1, CCL2, IL17A, IL2, GFAP, MPLKIP, CNGA2, GUCA2A
Column: DataSheet1.pdf-413-ITPR1

Genes (40): PRL, CORIN, OCRL, GPR179, RCC1L, CNTF, ZNF354A, B9D1, CSNK1D, RAB11A, DMD, RAB8A, SALL2, STOX1, TRPV3, IL1A, AGBL1, CNGA4, RDH8, EPHA2, C1QTNF5, FZD5, PDE6D, IFT52, TMEM231, WHRN, TLR2, CALCA, SCN2A, TEK, PITPNM1, RDH11, USH1G, POMGNT1, LAMP1, NSD1, CXCL8, ABCB6, CUBN, ACTG1
Column: DataSheet1.pdf-414-RS1

Genes (39): HTR2A, FRG2C, CCP110, GPT, ASTN2, IFT20, TRPV1, APOE, MYO5A, IFT81, CNTLN, ERVW-1, IL13, MMP9, TMEM216, TGM1, SLC7A14, PRF1, ARL13B, TTLL10, IFT57, MPO, IFT80, SLC6A4, CEP83, IL18, SDR9C7, DNAH8, B9D2, COL4A1, USP50, SERPINF1, SLC4A4, BHLHE22, MLPH, LTF, PRR12, KIF3A, GUCA1C
Column: DataSheet1.pdf-415-LIN54

Genes (40): RAB27A, HMGCL, PTCH1, ARMS2, HTR2C, HSPD1, RDH10, TCTN1, GDNF, TP53, LRP2, LRIT3, C3, KERA, CFI, ANK2, MITF, ICAM1, KIF17, IL5, STXBP2, EGFLAM, KCNA3, CALB1, GUF1, POMC, RAB3IP, ACTB, SOD1, CFP, C2CD3, GNB5, PRSS56, GNB1, DYNC2H1, CCL5, CEP97, CCDC28B, DRD3, IFNA1
Column: DataSheet1.pdf-416-ACE

Genes (40): TLR9, CRB2, SMAD9, TUB, FAM20A, POU5F1, CASP1, PMEL, CD40LG, DDB1, UNC13D, SLC6A3, FGF2, MBL2, ATOH7, PRTN3, STS, HTR3A, SIX3, CSF3, WFS1, ZEB1, STX11, DRD2, TIMP3, SNCA, OTX1, LOXHD1, ADA, ENO1, STX19, CACNA1D, SLC24A4, SIX6, NGF, RABIF, PDZD7, HARS1, STRA6, ASRGL1
Column: DataSheet1.pdf-417-CROCC

Genes (40): ZNF469, RORB, SORD, POU4F2, VAX2, PRKCA, KLK4, CIB2, CNNM2, CTBP2, AKT1, ARRB2, LRIT1, TEX28, CLCN5, FASLG, KCNA1, CACNA1S, SHROOM2, CETN2, TRIM32, F3, PRKN, VWF, MMP20, PRRT2, MPDZ, ALDH7A1, GRIN2B, RBP1, F2, DLX3, ZNF449, GJA1, LRBA, CDH17, CLCC1, AARS1, CCL3, PDC
Column: DataSheet1.pdf-418-CCR5

Genes (40): CNNM3, INS, SACK1H, GPBAR1, OTOF, WDR72, WNT10A, PAX3, HTR1B, CSF2, SST, ODAPH, DZANK1, CLN8, CCL11, PKD2, POLA1, WRAP73, GALC, CD55, DRD4, CUL4A, RAB3GAP1, OGG1, ELFN1, RTBDN, XRCC1, PITPNB, HTR1A, GRIA1, SCN9A, PDE5A, ARHGEF18, AMELX, LEP, NF1, TSC2, TFEB, PVALB, HADHA
Column: DataSheet1.pdf-419-ENAM

Genes (40): FURIN, TCTN3, IL2RA, GJD2, IFT22, FOXP2, LCAT, CRYGC, SH2D1A, FHL2, IFT43, OXT, SLC66A1, EDEM1, RAD23B, HLA-DQB1, WDR35, GLA, NEK8, PRIMPOL, KIFAP3, PLAT, SLC34A1, STAT1, ACE2, ARF4, TTBK2, CA2, CST3, XIAP, APEX1, NTRK2, LIG1, TCTN2, NEK9, SHPK, IFNB1, CRYBA1, LAMP2, NBEAL2
Column: DataSheet1.pdf-420-MAOB

Genes (40): C9, STX3, ATP1A3, LUM, BLOC1S2, CNTNAP2, NINL, ARL2, GTF2H2, SLC1A2, SQSTM1, MBTPS1, HLA-DQA1, MAF, PRDM13, HTR1D, MTOR, CNR1, RCC1, CYP2D6, CLTB, SCN8A, ARHGEF4, GH1, ADRB2, CKB, UVSSA, GTF2H1, TAC1, HCRT, CERS3, HYLS1, DTHD1, SLC17A5, DBH, GNRH1, SYNGAP1, APP, NFKB1, CEP104
Column: DataSheet1.pdf-421-GJC2

Genes (40): TH, PPBP, TRANK1, C6orf15, TCEA1, TBP, FOS, PEX26, S100B, CPQ, CYP2C19, FMR1, XRCC4, MVK, ATXN7L2, HTRA1, XRCC5, CGA, XRCC6, SMARCA2, DENND2B, PNPLA1, YBX3, FEN1, MOG, SOX2, STAT3, VEGFC, BRCA1, FIG4, SHH, TRPA1, EMC1, ERF, RNASE3, SLC19A2, TMEM138, IGF1, LIG3, GAN
Column: DataSheet1.pdf-422-NIPAL4

Genes (40): TMEM126A, ANK3, PEX6, ODF2, TAF9, PCNT, THRB, CETN3, RASA1, ZPR1, KCNJ10, CWC27, TIMM22, BBIP1, RAB23, RXRG, CTLA4, TTR, ARSG, FES, CD69, NLRP12, NIN, ADAMTS18, TRIM8, CERK, PLIN2, CRH, CARD9, VAC14, CFHR1, CCL4, RBFOX3, NEUROD1, TIMM21, TBL1Y, TIMM8B, GJA4, SLC39A5, APOH
Column: DataSheet1.pdf-423-HLA-C

Genes (40): ZNF644, SCN5A, INPP5F, ADNP, IFNAR1, MAP9, ATM, FOXP3, CYP20A1, PARP1, TULP3, BRIP1, RABAC1, CEP89, GATA2, SCN11A, ERVFRD-1, SCN3A, CCDC120, HMGN1, EGF, RGS7BP, ERV3-1, IL1RN, ATXN7L3, NMNAT3, GAPDH, SHANK3, HSPA4, ATXN7L1, FOXN4, CYP3A4, XAB2, FAM161B, FICD, TNFRSF1B, SCN4A, TULP2, IL12RB1, SPTLC1
Column: DataSheet1.pdf-424-POU4F3

Genes (40): SARM1, FAH, RAX, FN1, CPLANE1, OTC, OPLAH, KRT82, ARL13A, KIF7, PI16, IFNA13, PTEN, TMEM237, HBB, HAL, IFNA8, RAB38, IFNA16, EDNRB, PITX2, KNG1, IFNA21, GSS, IFNA17, GC, IFNA5, IFNA4, TF, NOS1, F9, IFNA6, IFNA10, MECP2, IFNA7, LACTB, PIAS3, VNN1, IFNA14, SECTM1
Column: DataSheet1.pdf-425-CLDN7

Genes (40): CLPS, PALS1, RAD51, RDH14, CYP1A2, NMNAT2, POU3F4, CDK7, TAX1BP3, RAD52, NHEJ1, GTF2H3, DRD1, FRYL, SNAP25, P2RX5, GTF2H4, SCIN, TP53BP1, GAST, GRHL2, LMBR1, TMEM147, PRKDC, HPRT1, ABCA12, DTL, HELLS, MFSD12, RAD23A, DDC, GRM5, CACNA1C, CREB1, TENT5A, TRPV4, GRIN2A, CCNH, TRPM6, VNN2
Column: DataSheet1.pdf-426-ITGAE

Genes (40): IL17F, HLA-DMA, FOXF1, EFNB2, THBD, IL15, TNFRSF10A, DRD5, CELSR1, SPI1, PIEZO1, NFATC1, ERAP2, PTH, SELP, FLT4, ACHE, EDN1, IDUA, AGO2, CCBE1, LYVE1, ITGA9, EPHB4, ANK1, NR2F2, CXCL9, SHOX, CRHR1, PPIG, GNAZ, SUGCT, TJP1, GZMA, PROX1, PAX2, CLDN1, IL22, CD34, SOX18
Column: DataSheet1.pdf-427-BTK

Genes (28): WRN, RPA2, C1R, CTSL, TPCN2, TPH1, CD28, SH3GL1, TMPRSS2, DYNLT1, C1S, HCRTR2, LBP, DCTN1, LGMN, RUNX2, POLI, RPA1, DISC1, GJA8, AMBN, C16orf95, GJA3, KDM5C, CSF1, SLC2A1, ESRRB, HP
Column: DataSheet1.pdf-428-VIPAS39

Paper: PMC12263605 (part 2 of 2)
